Paper: PMC11180841
Gene lists read by software from the paper's tables and supplementary files (Rummagene). Names were converted to human gene symbols, whatever the organism studied; row order is not kept.

Column: fimmu-15-1392256.nxml-Table_2-Cytokines; fimmu-15-1392256.nxml-Table_3-Cytokines
Genes (5): IL17A, IL6, IL10, IL18, IL2
